Paper: PMC13674245
Source: Rummagene, which extracts columns of genes from supplementary tables. Genes are given as human symbols even where the study used another organism, and not in the table's order.

Column: la6c03092_si_001.pdf-0-S3
Genes (8): RPS26 RPS15 RPS20 RPS25 RPS28 RPS23 RPS27 RPS13
